Paper: PMC12405412
Source: Rummagene, which extracts columns of genes from supplementary tables. Genes are given as human symbols even where the study used another organism, and not in the table's order.

Column: Table1.xls-Table_S3string_node_degrees-node
Genes (64): ABCB1 ABCG2 ABL1 ACHE ADORA1 ADORA2A ADRB2 ALDH2 ALOX12 ALOX15 ALPL BCL2 BCL2L1 CA12 CA4 CDC25B CDK2 CDK4 CDKL5 CHEK1 CSF1R CYP19A1 DRD2 DRD4 DYRK1A EGFR EP300 EPHA2 ESR1 ESR2 ESRRA ESRRB F2 GRIN2B HSD17B1 HSP90AA1 HTR2A HTR2C IKBKB IL2 JAK3 KIT LRRK2 MAK MAOA MAOB MAPK8 MELK MIF NOX4 OPRM1 PDGFRA PLAU PON1 PTPN1 RAF1 RPS6KA3 SIRT1 SLC6A2 TBXAS1 TYK2 TYR WEE1 XDH

Column: Table6.docx-1-Gene
Genes (25): ABL1 ALOX12 ALPL BCL2 CDK4 CSF1R EGFR EP300 ESR1 ESR2 F2 HSP90AA1 HTR2A IL2 KIT MAOA MAPK8 MIF NOX4 PDGFRA PLAU PON1 RAF1 SIRT1 XDH

Column: Table6.docx-1-Gene_1
Genes (25): ABCB1 ABCG2 ACHE ADORA2A ADRB2 ALDH2 ALOX15 BCL2L1 CA4 CDK2 CHEK1 CYP19A1 DRD2 DYRK1A EPHA2 GRIN2B IKBKB JAK3 LRRK2 MAOB OPRM1 PTPN1 TBXAS1 TYK2 TYR

Column: Table6.docx-1-Gene_2
Genes (14): ADORA1 CA12 CDC25B CDKL5 DRD4 ESRRA ESRRB HSD17B1 HTR2C MAK MELK RPS6KA3 SLC6A2 WEE1
